Paper: PMC9135765
Source: Rummagene, which extracts columns of genes from supplementary tables. Genes are given as human symbols even where the study used another organism, and not in the table's order.

Column: 41598_2022_12905_MOESM1_ESM.docx-2-Nearest_gene
Caption: The detailed information of items for job attainment phenotype was listed in Supplementary Table **S1**  Supplementary Information
Genes (12): BCL11A, CAMKV, DBN1, ELMO1, ERBB4, MEF2C, MON1A, MST1R, RHOA, TSNARE1, TTLL11, ZSWIM6
